Paper: PMC6006668
Gene lists read by software from the paper's tables and supplementary files (Rummagene). Names were converted to human gene symbols, whatever the organism studied; row order is not kept.

Column: 12864_2018_Article_4710.nxml--Gene_name
Caption: These correspond to 38 individual genes, which are listed in Table **12**  List of 38 human genes with a high number of human-unique motifs found in proximal and distal promotersANKRD11ANO9C1orf170CKBCUX1DVL1EEF1DFGFRL1GNAQIGF1RIGF2ING2KIF1AKLF16LIMD2MTA1NOC2LNSD1POLEPQLC1PWWP2BRAC3RASA3RFNGRUNX1SAMD11SAMD4ASDC1SEMA4CSKISLC19A1SLC2A4RGSPHK1STK11SUV420H1TRIM8TSEN54UBTF
Genes (15): AGAP1 ASIC2 CAMTA1 CDH23 CDH4 GRID1 MEGF11 NAV2 PRDM16 PTPRN2 RBFOX3 SDK1 SORCS2 TRAPPC9 VAV2

Column: 12864_2018_Article_4710.nxml--Gene_symbol
Genes (38): ANKRD11 ANO9 CKB CUX1 DVL1 EEF1D FGFRL1 GNAQ IGF1R IGF2 ING2 KIF1A KLF16 KMT5B LIMD2 MTA1 NOC2L NSD1 PERM1 POLE PWWP2B RAC3 RASA3 RFNG RUNX1 SAMD11 SAMD4A SDC1 SEMA4C SKI SLC19A1 SLC2A4RG SLC66A2 SPHK1 STK11 TRIM8 TSEN54 UBTF
